Source: Rummagene, which extracts columns of genes from supplementary tables. Genes are given as human symbols even where the study used another organism, and not in the table's order.

Genes (38): HTR1F, RHBDL3, HHIP, PDGFB, ITGA11, ISX, CRISPLD2, IL31RA, OLFML2B, COL1A1, PTHLH, SAGE1, SLN, OTULINL, CORO2B, KCNJ6, RTN4RL1, TIMP3, ESAM, KDR, PDE5A, SPARC, COL15A1, GATA3, MAF, EEPD1, RASGRP1, NCF2, ALOX5AP, WNT4, CCN4, FOXS1, CNKSR2, ANGPTL4, ACKR3, SPOCK1, PLEK2, WNT5B
Column: Supplementary_Data.pdf-2-Gene_name

Genes (6): PROX1, GDF6, KCTD16, EXOC3L2, XDH, F13A1
Column: Supplementary_Data.pdf-3-GFRA2

Paper: PMC12784187
